Gene lists read by software from the paper's tables and supplementary files (Rummagene). Names were converted to human gene symbols, whatever the organism studied; row order is not kept.

Genes (731): AARSD1, ABCA3, ABHD10, ACAA1, ACAD11, ACP1, ACSL3, ACTBL2, ACTG2, ACTL6A, ACTN1, ACTR2, ACTR3, ADCK5, ADI1, ADISSP, ADPGK, AGK, AGTRAP, AHNAK, AHNAK2, AIFM1, AKAP9, AKR1C4, ALG11, AMPD1, ANLN, ANXA1, ANXA2, ANXA5, AP1M2, AP2A1, AP2M1, AP3D1, AP3M1, APBA1, APLP1, APLP2, APOBEC3B, APOBEC3C, APOBEC3F, AQR, ARFGEF3, ARHGAP10, ARHGAP12, ARID5B, ARL6, ARMC10, ARMCX5, ARPC1A, ARPC1B, ARPC2, ARPC3, ARPC4, ARPC5, ARPIN, ASAP2, ASPSCR1, ATL3, ATP1A3, ATP6V0C, ATP6V1E1, AURKA, B2M, BACC1, BBS2, BCAP29, BCAR3, BCL2L1, BCOR, BEND5, BIN3, BIRC2, BLMH, BRDT, BST1, BTAF1, BTD, BTN2A1, BTN3A3, BUD23, BZW1, CAD, CADPS, CALU, CAMKMT, CAMSAP1, CAND2, CAPNS1, CARMIL2, CASP7, CAST, CASZ1, CAV1, CAV2, CAVIN1, CBFA2T2, CBX1, CBX4, CBX5, CCDC18, CCDC50, CCDC71L, CCNK, CCNL2, CCNT1, CCPG1, CCSER1, CCSER2, CD276, CD33, CD59, CD9, CDC42, CDK7, CDKN2C, CEBPZ, CELF1, CENPC, CENPV, CEP63, CEP85, CERS2, CES4A, CHCHD2, CHEK1, CHGA, CIAPIN1, CKAP5, CKMT1A, CLCN3, CLDN1, CLIC6, CLSPN, CMC1, CMIP, CMTM6, CMTR1, CNN2, COASY, COCH, COL5A2, COL6A3, COMMD3, COMMD5, COPB2, COPZ1, COPZ2, COQ8A, COQ8B, CORO1A, CPLX2, CROT, CTDSP1, CTSS, CTU1, CUL1, CUX1, CXorf49B, CYP4F11, DAAM1, DACH1, DAG1, DBF4, DBR1, DCAF11, DCAF16, DCP2, DCTD, DCTPP1, DCUN1D4, DDX18, DDX3Y, DDX49, DDX5, DECR2, DFFA, DHRSX, DHX30, DLG1, DLL3, DNAJA2, DNAJA4, DNAJC12, DNAJC25, DNAJC6, DNAJC7, DPCD, DPEP3, DPH1, DPH5, DSC2, DTX3, DUT, DYNC2I2, ECSIT, EEF1D, EGFR, EHBP1L1, EHHADH, EIF1AX, EIF2B1, EIF2B5, EIF3C, EIF3F, EIF3L, ELAVL2, EML3, EPHA2, EPHB4, ERLIN1, ESRP2, ESYT1, ETFA, ETFB, EXOSC1, FAM117B, FAM120A, FAM162A, FAR1, FASN, FBXO3, FBXO6, FCSK, FDFT1, FECH, FER, FGF2, FIZ1, FKBP14, FKBP15, FLNB, FLOT1, FNDC3A, FNDC3B, FSD1L, FSTL1, FUNDC2, G6PD, GALK2, GALNT5, GARRE1, GATAD2A, GDE1, GGCT, GIPC1, GMDS, GNPAT, GNPTAB, GPAA1, GPAT3, GPC2, GPHN, GPR108, GPX8, GTF2E2, GTF2H4, GTF3C3, GTPBP1, GUCY2C, HABP4, HADHA, HDAC2, HDHD2, HECTD1, HINT3, HK1, HLA-A, HLA-B, HLA-C, HMGB3, HMOX1, HNRNPC, HNRNPL, HNRNPM, HOOK3, HPCA, HPS6, HSDL2, HSPBP1, HSPH1, IFITM3, IFT56, IFT74, IKBKB, IL18, IL1RAP, ILK, ILKAP, IMPA1, INIP, INSM1, IPO11, IQGAP1, IRF2, IRF2BP2, IRF2BPL, IRS2, ITCH, ITGA6, ITGAV, ITGB1, ITGB4, ITPRIP, JPH1, JUP, KANK2, KAT14, KBTBD6, KDM6A, KHDRBS3, KIAA0930, KIAA1671, KIF21A, KIF2A, KIF4A, KLHDC10, KRT1, KRT10, KRT2, KRT6A, KRT6B, KRT72, KSR1, LACTB, LARP7, LARS1, LGALS1, LGALS3, LIG3, LIMS1, LIN7A, LIN7C, LMAN2, LMBRD2, LMNA, LMO7, LRFN1, LRIG1, LRRC27, LRRC8B, LRRFIP2, LUZP1, MAB21L1, MAF1, MAGEA3, MAK16, MANEAL, MAP2K7, MAP7D1, MAPKAPK3, MAPRE2, MAPRE3, MARVELD1, MAT2B, MBD4, MCM3AP, MCM5, MCOLN1, MCRS1, MCUB, MDP1, MED27, MED31, MELTF, METTL21A, MFAP1, MFF, MFGE8, MFN1, MIB1, MICAL3, MICALL1, MIOS, MKI67, MLST8, MMP14, MORC3, MOV10, MPP2, MPZL1, MRC2, MRPL44, MRPL54, MRPS31, MRTFB, MSI2, MTARC1, MTF2, MVP, MYADM, MYH7B, MYH9, MYL12B, MYL6, MYL6B, MYO18A, NAB2, NCAM1, NCK2, NCKAP1, NCOA6, NDRG1, NDUFA3, NDUFAF1, NDUFAF4, NENF, NEUROD1, NFAT5, NFKB2, NGLY1, NHLRC3, NIBAN1, NKIRAS2, NOLC1, NONO, NOP9, NSUN2, NSUN4, NUB1, NUCLEOLIN, NUDT15, NUDT16, NUDT4, NUGGC, NUP153, NUP93, NXF1, NXT1, NYNRIN, OBI1, OIP5, OLFM2, OPTN, OR1M1, OSBP, OSBPL3, P3H4, PACS1, PAGR1, PALLD, PALM3, PAN2, PAPSS2, PARP12, PAXBP1, PCGF1, PCID2, PCNP, PCOLCE2, PCYT1A, PDCD2L, PDLIM4, PDPR, PEX13, PFKM, PHF3, PHKB, PHYHIPL, PICK1, PIK3CA, PIKFYVE, PITHD1, PLA2G12A, PLG, PLIN3, PLOD1, PLP2, PLRG1, PLS3, PLSCR1, PLSCR3, PLXDC2, PLXNA3, PMF1, PNPLA4, PNPLA6, POFUT1, POFUT2, POGLUT2, POGLUT3, POLR1C, POLR1D, POLR2D, POLR2G, POLR3D, PON2, PPFIBP1, PPM1B, PPP1CA, PPP1R10, PPP2R2D, PRCC, PREPL, PRKAB1, PRKCZ, PRR14, PRR14L, PRR15L, PRRC2C, PSAT1, PSMB9, PSME3, PSME3IP1, PTER, PTPRF, PUS7L, PXN, PXYLP1, PYCR1, PYGO2, PYM1, QNG1, RAB11B, RAB20, RAB23, RAB27A, RAB32, RAB39B, RAB3A, RAB6B, RABGAP1L, RABL3, RALYL, RBFA, RBM14, RBM15, RBM34, RBM4, RBMS1, REEP3, RELA, RERE, RFX5, RHOC, RIF1, RIOX2, RNF138, RNF14, ROR1, RPIA, RRAS, RRAS2, RTN1, RYBP, SATB1, SCAMP2, SCAMP4, SCN1A, SDC1, SDSL, SEL1L, SERPINA1, SERPINH1, SESTD1, SETDB1, SEZ6L2, SF3A1, SF3B6, SFPQ, SFSWAP, SGPL1, SH3BGRL3, SH3KBP1, SHANK2, SHPRH, SIAE, SINHCAF, SIPA1L1, SLC12A2, SLC12A7, SLC12A9, SLC16A10, SLC16A3, SLC22A17, SLC25A1, SLC25A10, SLC25A14, SLC2A3, SLC35H1, SLC38A5, SLC39A1, SLC4A7, SLC66A3, SLC7A11, SLMAP, SLTM, SLX9, SMAD3, SMAD4, SMAP2, SMARCD1, SMTN, SMUG1, SNCG, SNX7, SORBS3, SOX5, SPTLC2, SPTY2D1, SQLE, SRM, SRP68, SRSF6, SRXN1, SSBP3, SSH3, SSX1, STAG1, STAT3, STEEP1, STK17A, STK38L, STK39, STMN3, STOM, STOML3, STRA6, STRAP, STX12, STX1A, STX5, SUCLA2, SUGP1, SUGP2, SUMF1, SUN1, SUSD5, SV2A, SYNCRIP, SYNJ2, SYP, SYPL1, SYT7, SYVN1, TAP1, TAP2, TASOR2, TAX1BP3, TBC1D23, TBCE, TBL2, TCF12, TDG, TFIP11, THOC7, THUMPD3, TIPIN, TMCO6, TMEM115, TMEM43, TMEM50A, TMEM97, TMOD3, TMPPE, TOM1L2, TOR1AIP1, TP53I3, TPM1, TPM2, TPM3, TRIM25, TRIM27, TRIM3, TRIM56, TRIM9, TRIP11, TRIP6, TRMT10C, TRMT6, TRMU, TRNT1, TSLIG2, TSPAN13, TSPO, TST, TTC1, TTC13, TUT4, TXNDC15, TXNDC5, TXNIP, TXNRD1, UACA, UBE2A, UBR3, UBTF, UBXN4, UFM1, UNC45A, UPP1, UQCRFS1, UROS, UTP11, UTP23, VAMP3, VASP, VEZF1, VIM, VIPAS39, VPS25, VPS35L, VRK1, VRK2, VWA5A, WBP2, WDR12, WDR19, WIPI1, WWOX, WWTR1, XAB2, XTBD1, YAF2, YAP1, YKT6, YRDC, YTHDC2, ZBTB10, ZC3H11A, ZCCHC7, ZCCHC8, ZFP36L1, ZFYVE16, ZMIZ2, ZNF219, ZNF638, ZNF740, ZNHIT3, ZNRD2, ZYX
Column: ccr-23-1795_supplementary_table_1_suppts1.xlsx-Fig1c_Enti_SENSvsRES-Unnamed_4
Caption: Proteomic analysis resulting from the comparison of entinostat sensitive versus resistant cell lines  Click here for additional data file

Genes (364): AARS2, ABCD3, ABLIM1, ABT1, ACBD3, ACBD5, ADAM15, ADI1, AHCYL2, AHDC1, ALG10, ALG6, AMOTL2, ANAPC10, ANKRD28, ANKRD54, ANXA13, AP1G2, AP3S1, AP3S2, APBB1, ARL6IP4, ASPM, ATAD2, ATAD5, BAK1, BBS1, BCL2, BOD1L1, BOLA3, BPGM, BUB3, C18orf32, CAAP1, CAB39, CCNH, CDC20, CDK5RAP3, CDK8, CELF1, CENPQ, CEP250, CEP43, CEP55, CFAP20, CHPT1, CKS1B, CKS2, CLDN12, CLMN, CLSTN2, CMC4, CNOT11, CNTN1, COG2, COMMD8, COTL1, CPSF2, CTHRC1, CTSF, CTU1, CXXC1, CYB561, CYCS, CYLD, DCAF16, DDX23, DDX3Y, DENND11, DERL1, DHRS1, DIABLO, DKC1, DLG1, DLGAP5, DNAH6, DNAH7, DNAJA4, DNAJC12, DNAJC17, DNMBP, DNTTIP1, DPP8, DRP2, DTD1, DUSP3, ECHDC3, EFNB1, EIF5, ELOVL5, EMC6, EN2, ENGASE, EPHX1, ERCC4, ERCC6L, ERP29, ESCO1, ESD, ETFA, ETFB, ETFRF1, EXOSC7, EXOSC8, FAM162A, FAM186B, FAM3B, FBXL20, FBXO3, FCF1, FCGRT, FRG1, FUS, GALNT12, GCLM, GEMIN4, GIGYF2, GPALPP1, GSTK1, GSTT1, GTF2F1, GTF2H1, HABP4, HEMK2, HIBADH, HINT2, HIP1R, HK2, HLA-A, HMGA1, HMGCL, HMGCR, HNRNPD, HNRNPDL, HNRNPL, HNRNPR, HOMEZ, HPGDS, HPS6, HSD3B1, HSPA1B, HTATSF1, IAH1, ICMT, IDH3B, INPPL1, IQGAP3, IRF2BPL, ISCU, KBTBD11, KBTBD6, KIF13B, KLC3, LAMTOR1, LANCL1, LDHA, LIAT1, LIN54, LIN7C, LMBR1, LPCAT1, LPGAT1, LSM12, MAB21L1, MAGEA6, MANBAL, MAPK9, MAT2A, MCM3, ME1, MECP2, MED1, MICU2, MIGA1, MOB3A, MRPL54, MT-CO3, MT-ND1, MTMR2, NARS2, NCBP2, NCK1, NDC80, NDUFAF7, NENF, NFRKB, NFU1, NFX1, NHP2, NKAP, NKAPD1, NOP10, NOP58, NOVA2, NQO1, NUDT19, NUFIP2, OAT, OGDHL, OPLAH, OSBPL10, PAK1IP1, PALM, PARK7, PATJ, PCMTD2, PDE4B, PGD, PGK1, PGK2, PGM5, PHF6, PHLPP1, PIGW, PIP4K2C, PIR, PLA2G4A, PLP2, PMPCA, PNPO, POGLUT1, POLD2, POLDIP2, POLR1D, POLR2C, PPM1K, PPP1R13L, PPP1R9B, PPP2R2D, PPP2R5C, PPRC1, PRKAA1, PRKAB1, PRKACG, PRKAG1, PRKAR1A, PROSER1, PRP4K, PRPF38A, PRPF38B, PSMD9, PTX3, QNG1, RAB13, RAB15, RAB1A, RAB2A, RAB3C, RABL3, RAC2, RAI14, RALGPS2, RALYL, RASL12, RBM12, RBM15, RBMX, RCOR1, RFXAP, RHOBTB3, RHPN2, RIOX1, RIPOR1, RIT1, RNASEH2B, RNASEL, RNF113A, RNF13, RNF14, RNF40, RNLS, RNPS1, ROR1, RPL15, RPL18, RPL28, RPL29, RRP1, RRP8, RUNX1, RWDD4, SAAL1, SAP18, SAP30L, SASH1, SCAMP3, SDHAF2, SENP8, SFT2D2, SHCBP1, SHTN1, SLC12A6, SLC12A7, SLC19A1, SLC1A4, SLC1A5, SLC22A17, SLC25A22, SLC38A5, SMARCA2, SNX3, SOAT1, SORT1, SREK1, SSTR2, STEEP1, STK17A, STK32C, STOML3, STX12, STXBP5, SUCLG1, SUCO, SULT1C2, SULT2B1, SUPT6H, SYAP1, TASOR2, TCTN3, TERF2, THYN1, TIFA, TIPE3, TJAP1, TLCD4, TMEM237, TMEM65, TMTC4, TMUB1, TMUB2, TNFAIP3, TNIP1, TPX2, TTC39C, TTC9, TTI1, TUBA3D, TWSG1, TXN2, TXNDC12, UBA3, UBL7, UFM1, UGP2, ULBP2, USP12, UTP23, VANGL2, VPS13A, VPS16, VPS53, VPS8, WASF3, WDFY4, YBEY, ZBED1, ZDHHC13, ZER1, ZFTRAF1, ZNF207, ZNF444, ZNF512, ZNF608, ZNRF2
Column: ccr-23-1795_supplementary_table_2_suppts2.xlsx-Enti_Cis_SYN_vs_ADD_6x6-Unnamed_3
Caption: Proteomic analysis resulting from the comparison of SCLC cell lines showing synergistic or additive responses to entinostat and cisplatin therapy  Click here for additional data file

Genes (891): AACS, AAGAB, ABCB10, ACAD10, ACAD8, ACAD9, ACAT2, ACBD6, ACOX1, ACSL4, ACTL8, ACTR10, ACYP2, ADAMTSL2, ADARB1, ADCY3, ADNP, ADO, ADPRS, AFAP1, AGR2, AHSG, AIF1L, AK1, AKAP8L, ALDH1A1, ALDH1B1, ALDH9A1, ALOX5, AMACR, AMT, ANAPC16, ANKHD1, ANKRD50, AP2A2, APEX2, ARF5, ARFIP1, ARFIP2, ARFRP1, ARG2, ARHGAP5, ARHGEF10L, ARHGEF11, ARHGEF17, ARID4B, ARMC1, ARMH3, ASF1A, ASH1L, ASH2L, ATAD3A, ATAT1, ATF6, ATG3, ATN1, ATP13A2, ATP5ME, ATP5MG, ATP5PB, ATP5PD, ATP6V1B1, ATP6V1B2, ATP6V1E1, ATP6V1H, ATP8B1, ATR, ATRX, ATXN2, AXL, B3GNT2, B4GALT5, B4GAT1, BAG3, BAG6, BAIAP2L1, BCAR3, BCAT2, BCKDHA, BCL11A, BCL2L13, BCS1L, BDP1, BET1L, BICD2, BIRC6, BLZF1, BNIP2, BNIP3L, BRAT1, BRD2, BRMS1, BSG, BTBD17, BTF3L4, BUB1B, C11orf98, C2CD2, C2orf72, C5, C8orf82, C9orf78, CABIN1, CACNA2D1, CALCOCO1, CALCRL, CAMK1D, CAMK2D, CAMKK1, CAMSAP2, CANX, CARHSP1, CARMIL1, CBL, CBX8, CC2D1A, CCDC183, CCDC186, CCDC22, CCDC88B, CCP110, CCT3, CCZ1B, CD200, CDC123, CDC42BPB, CDC42SE2, CDCA2, CDCA5, CDH17, CDH24, CDK13, CDK16, CDK4, CDK5RAP2, CDK6, CEMIP, CEP63, CEP97, CHAC2, CHCHD6, CHMP4B, CHRAC1, CHRDL1, CHSY1, CIAO2A, CLDN1, CLDN6, CLDN7, CLIC4, CLN3, CLN5, CLUH, CNOT3, CNOT6, CNOT8, CNPY3, COBL, COL2A1, COPG1, COQ6, COQ8B, CPM, CPNE2, CPNE4, CPT1C, CRTC3, CSF2RA, CSNK1D, CSNK1G1, CSNK2B, CTBP1, CTTN, CUL3, CUL4A, CUL5, CYB5R1, CYC1, DARS2, DBR1, DCC, DCDC2, DCTN4, DCTN5, DDAH1, DDHD2, DDX19A, DDX46, DDX54, DEPTOR, DES, DGCR8, DHDDS, DHRS13, DHX30, DHX38, DHX9, DIAPH1, DIAPH3, DIS3L, DNAAF4, DNAJA2, DNAJC11, DNAJC14, DNAJC19, DNMT3A, DONSON, DPP7, DPY19L1, DSC1, DSG1, DSG2, DSN1, DUS3L, DYNC1I1, DYNLRB1, E2F4, EARS2, ECHDC1, ECI2, EDC3, EDC4, EEF1A1, EEF2, EFHD2, EHBP1L1, EHD1, EIF2AK3, EIF2B5, EIF3C, EIF3D, EIF3E, EIF3H, EIF4ENIF1, EIF4H, ELAVL3, ELP6, EMC3, EMC4, EMC9, EMD, ENPP4, ENPP5, ENSA, ENTPD6, ENTR1, EP400, EPCAM, EPHB2, ERI1, ERI3, ESRP1, ETFDH, EVI5L, EXO1, EXOSC3, EXT2, FAM168A, FAM32A, FAM76B, FAM8A1, FANCL, FAP, FASTKD2, FBLIM1, FBP1, FBXO4, FBXO44, FCHSD1, FDPS, FMNL2, FOXJ2, FOXK2, FOXO1, FRK, FRMD4A, FRMD5, FTH1, FUT6, FXN, FZD6, GALC, GALK1, GALNT14, GALNT5, GAMT, GCFC2, GFM1, GGCT, GLCE, GLDC, GLUD1, GNPDA2, GPC3, GPC4, GPCPD1, GPHRB, GPN3, GPRASP2, GPRIN3, GRB7, GRHPR, GRIPAP1, GSDMD, GSK3A, GSR, GTF2A1, GTF2E2, GTSE1, H1-5, HARS2, HAUS5, HAUS8, HCFC1, HCLS1, HDDC3, HDHD5, HEATR3, HEXA, HGS, HLA-A, HMGA2, HMMR, HNRNPF, HPSE, HSPA4L, HSPBP1, HYI, HYPK, ICAM1, IDE, IDI1, IFRD2, IFT43, IFT74, IGDCC4, IGFBP3, IL31RA, INO80C, INTS10, IPO9, IRAK1, ISG20, ISL1, IST1, ITGA5, ITPR1, ITPR3, ITPRID2, ITPRIP, JUN, JUNB, KAT5, KCTD3, KIAA1549, KIAA1671, KIRREL1, KLC4, KLF13, KLHL7, KLK14, KMT2A, KMT2B, KMT2C, KMT2D, KPNA2, KPNA3, KPNB1, KRT18, KYNU, L3HYPDH, LAMC2, LAP3, LARP1, LARP7, LARS1, LCLAT1, LDHB, LEMD2, LGALS7, LGMN, LIN28B, LIN7A, LMF2, LMO4, LOX, LPCAT3, LRP11, LRPPRC, LRRC14, LRRC75A, LRRC8B, LRRC8C, LSM3, LSM7, LSM8, LYRM2, LZIC, MACIR, MAF1, MAFF, MAGEA4, MAIP1, MAN1A2, MAP1LC3B, MAP2K2, MAPK12, MAPK4, MAPK7, MAPKAP1, MAPKAPK2, MAPRE3, MARCKSL1, MARS2, MAVS, MCEE, MDN1, ME2, MECR, MED10, METAP1, METTL9, MFN1, MGA, MGAT5, MIEF1, MIF4GD, MINPP1, MISP, MKRN1, MLKL, MMACHC, MMUT, MON2, MPP1, MRPL15, MRPL34, MRPL37, MRPL4, MRPL9, MTCH1, MTCL2, MTFR1L, MTHFD2L, MTMR12, MTMR9, MVD, MYC, MYCBP2, MYO19, MYO1C, MYO5B, MYO5C, MYO6, MYO7B, N4BP1, NAA20, NAA25, NANS, NARF, NAT10, NAXE, NCAPD2, NCAPG2, NCAPH2, NCOR2, NDE1, NDFIP1, NDN, NDUFA2, NDUFB11, NDUFS3, NEB, NECAP2, NEDD1, NEDD4, NEFH, NEIL2, NEMP1, NEO1, NEURL4, NHLRC3, NIPSNAP3A, NIT2, NLN, NMD3, NME2, NME7, NMNAT3, NMT2, NOXO1, NR3C1, NSFL1C, NSRP1, NTAQ1, NUDCD3, NUDT16, NUP210, NUP98, NXN, OAS1, OAS2, OGDH, ONECUT2, ORC4, OS9, OTUD5, OTX2, PACSIN2, PALS1, PARN, PARP16, PARS2, PASD1, PASK, PAWR, PCBD1, PCBP1, PCCA, PCDH7, PCDHA10, PCM1, PCNA, PCNT, PDCD5, PDCL3, PDE3B, PDIA2, PDSS2, PELI2, PELP1, PEX1, PEX16, PFKL, PHC3, PHF1, PHF2, PI4KA, PIAS2, PICK1, PIKFYVE, PITHD1, PITX1, PKM, PKN1, PLCB3, PLD1, PLEKHA1, PLEKHF2, PLEKHH3, PLSCR1, PMM1, PMS1, PNMA2, PODXL2, POLA1, POLR1A, POLR1E, POLR2K, POLR3B, POLR3C, POU2F1, PPIC, PPM1F, PPP1R10, PPP1R7, PPP2R1B, PPP3CA, PPP3CC, PPP4R1, PPP6R1, PPTC7, PRAME, PRDX2, PRELP, PRIM1, PRKAR1B, PRKD2, PRKRA, PRMT5, PRNP, PRPF3, PRPS1, PSAP, PSIP1, PSMB9, PSMC1, PSMC4, PSMD2, PSPH, PTDSS2, PTEN, PTGS1, PTPRK, PTPRZ1, PYCARD, PYCR2, QKI, QPCTL, QRICH1, QRSL1, QSOX2, RAB19, RAB39A, RAB8B, RABGGTB, RABIF, RALGAPB, RANBP3, RAP1B, RAP2A, RAP2C, RASA2, RASA4B, RASSF7, RAVER1, RBM25, RBM45, RECQL5, REPS1, RETREG3, RFC2, RFC4, RHEB, RHOF, RHOG, RIC8B, RIOK1, RIPK2, RMDN3, RNASET2, RNF121, RNF169, ROBO1, ROGDI, RPAP2, RPL14, RPL17, RPL22, RPL7A, RPRD2, RPS10, RPS12, RPS13, RPS16, RPS17, RPSA, RRAS2, RRM2, RRN3, RTCA, RTL8C, RUVBL1, RUVBL2, RXRA, SAC3D1, SACS, SAMM50, SAR1B, SCAP, SCRIB, SCRN2, SDHB, SEC13, SELENOO, SERF2, SERPINB6, SERPINE1, SESN2, SET, SETDB1, SETX, SGO2, SGSH, SGTA, SH3BP1, SIK2, SIL1, SIRAL2, SLC12A4, SLC25A19, SLC27A4, SLC2A6, SLC30A9, SLC31A1, SLC35B2, SLC39A10, SLC39A9, SLC7A11, SLCO3A1, SLX4, SMAD3, SMAD5, SMIM20, SMURF2, SNAP25, SNAPC4, SNRNP200, SNX29, SNX33, SNX6, SNX9, SOS1, SOX4, SP2, SPAG9, SPDL1, SPECC1L, SPEN, SPINT2, SPIRE1, SPN, SPRYD3, SQSTM1, SRSF4, SS18, SSBP1, SSU72, STAMBP, STAU2, STEAP3, STIM2, STK24, STK3, STMN1, STOML2, STRBP, STRIP1, STX18, STXBP1, STXBP3, SUCLG2, SUMO2, SUPT16H, SUPT5H, SURF1, SURF2, SUSD2, SYN1, SYNGR2, SYNGR3, SYNJ1, SYT1, SYT2, SYT7, TACC2, TADA1, TAF1C, TAF7, TAF9B, TANK, TAOK2, TARBP2, TBC1D2B, TBCA, TBCEL, TCF4, TCP1, TDRD7, TEX30, TGFB2, TGFBI, TGM2, THOC1, THUMPD3, TIMM17A, TIMM23B, TMC4, TMEM141, TMEM14C, TMEM167A, TMEM185A, TMEM186, TMEM230, TMEM38B, TMEM51, TMEM62, TMPO, TMT1A, TMX2, TNFRSF10B, TNPO2, TOMM20, TOMM70, TOPBP1, TOR3A, TP53BP1, TP53I11, TPMT, TPP2, TPRN, TRABD, TRAPPC11, TRAPPC12, TRAPPC2B, TRAPPC8, TRIM22, TRIM25, TRIM29, TRIM32, TRMT10A, TRMT10C, TRMT13, TRPA1, TRRAP, TRUB2, TSFM, TSLIG3A, TSPAN31, TSPYL2, TTC28, TTC39A, TTC39B, TTC5, TTC7B, TTF1, TUBB3, TUBG1, TUBGCP3, TULP3, TUT4, TXNDC15, TXNL1, UACA, UBE2B, UBE2K, UBE2N, UBE2Q1, UBIAD1, UBR5, UBXN1, UBXN7, UCHL1, UGCG, UNC119, UNC5D, UQCC5, UQCC6, UQCR10, UQCRC1, URGCP, USP47, USP48, USP9X, USP9Y, UTP25, UTP6, VAMP2, VAV1, VGLL4, VIL1, VMA21, VPS25, VPS36, VPS37B, VPS39, VPS45, VPS4A, WAPL, WARS2, WBP2, WDHD1, WDR1, WDR35, WDR54, WDR76, WDTC1, WRN, XKR7, XPNPEP1, XPO4, XPO6, XRCC3, XRN1, YME1L1, YTHDF1, ZBTB7B, ZC2HC1A, ZCCHC17, ZDHHC21, ZFYVE1, ZMYND8, ZNF146, ZNF280D, ZNF326, ZNF385A, ZNF532, ZNF622, ZNF706, ZSCAN18, ZW10
Column: ccr-23-1795_supplementary_table_2_suppts2.xlsx-Enti_Cis_SYN_vs_ADD_4x4-Unnamed_3
Caption: Proteomic analysis resulting from the comparison of SCLC cell lines showing synergistic or additive responses to entinostat and cisplatin therapy  Click here for additional data file

Paper: PMC10644001
